Paper: PMC4768346
Source: Rummagene, which extracts columns of genes from supplementary tables. Genes are given as human symbols even where the study used another organism, and not in the table's order.

Column: NIHMS66335-supplement-Table_S6.xlsx-Table_S6-Unnamed_0
Caption: the type I interferon receptor (IFNAR) as top upstream regulators (Supplementary Fig 3 and **Supplementary Table 6**)
Genes (22): CSF3, IFNAR1, IFNB1, IFNG, IL10, IL13, IL1B, IL4, IL6, IRF3, IRF7, IRGM, MRTFA, MRTFB, MYD88, STAT1, STAT3, TGFB1, TLR3, TLR4, TNF, TRIM24
